Paper: PMC5540595
Source: Rummagene, which extracts columns of genes from supplementary tables. Genes are given as human symbols even where the study used another organism, and not in the table's order.

Column: pone.0182133.s001.docx-1-Unnamed_0
Caption: to create different shapes (Fig 1). There are 36,446 possible shapes (Section A in **S1 File**)  Supporting information file.Supporting Information for methods and data analysis.(DOCX)  Click here for additional data file
Genes (7): C9, C7, C6, C5, C4A, C3, C2
